Source: Rummagene, which extracts columns of genes from supplementary tables. Genes are given as human symbols even where the study used another organism, and not in the table's order.

Genes (20): ACTG1 ADAM33 ATP5MC1 C2orf80 CACNA1A CASTOR1 DBN1 DIP2B DUSP5 GOLGA6L2 KRTAP4-2 MMP17 MPP2 NEFH NOP56 PHLDA1 POR PRR21 PTGFRN XXYLT1
Column: 40246_2022_Article_424.nxml--Symbol
Caption: Among the prevalent mutated genes, **2**  Common genetic variants detected in all 9 paraffin-embedded tumor specimens on whole-exome sequencingPTGFRNZNF806PRR21DUSP5PHLDA1GOLGA6L2RP11-166B2.1KRTAP4-2MPP2ATP5G1CACNA1ANEFHC2orf80XXYLT1DBN1PORDIP2BMMP17ACTG1NOP56ADAM33GATSL3

Genes (10): FAM186A FLG GOLGA6L2 MUC17 MUC5B NBPF1 PRAG1 PTGFRN RP1L1 SLC29A3
Column: 40246_2022_424_MOESM1_ESM.xlsx-工作表1-Unnamed_5
Caption: Somatic mutation profiles of the ovarian teratomas are shown in Fig. **1**  Additional file 1. Genetic variants detected in exons with a change in protein coding in the top 10 mutated genes

Paper: PMC9609193
